Paper: PMC12161470
Gene lists read by software from the paper's tables and supplementary files (Rummagene). Names were converted to human gene symbols, whatever the organism studied; row order is not kept.

Column: MOL2-19-1836-s001.pdf-12-ABCB1
Genes (26): BCL6, BCOR, ARID5B, ASXL2, ATRX, BPGM, ARID1A, ASXL1, BRCA1, BLM, B2M, ATG2B, BCL7A, ATM, BCORL1, BIRC3, ARID1B, ABL1, BCL10, BACH2, BCL2, ARID2, BRAF, APC, BRCA2, ANKRD26

Column: MOL2-19-1836-s001.pdf-12-BRIP1
Genes (26): CDKN1A, CDKN2B, CARD11, CIITA, CD28, CBLB, CHD2, CEBPA, CCND1, CBL, CDKN2A, CNOT3, CDKN1B, BTK, CDKN2C, CD58, BTG2, CDC25C, CHD8, CD79B, CALR, CCND3, CBLC, BTG1, CD79A, CCR4

Column: MOL2-19-1836-s001.pdf-12-CREBBP
Genes (26): CTCF, EGR1, EPHA7, EGFR, DIS3, EP300, DKC1, CXCR4, DNMT3A, ELANE, DDX3X, EED, DUSP2, EBF1, CSNK1A1, DTX1, CSF3R, CRLF2, EGLN1, CSF1R, CYLD, DNMT3B, CUX1, CSMD1, DDX41, DNM2

Column: MOL2-19-1836-s001.pdf-12-KLHL6
Genes (25): LCOR, MYOM2, MAPK1, NFE2, LYN, MCL1, MED12, MYC, MAX, KMT2D, MPL, KMT2A, KMT2C, MYD88, KRT20, MYCN, LTB, KMT2B, NFKBIA, MAP2K1, MEF2B, NF1, MTOR, MFHAS1, KRAS

Column: MOL2-19-1836-s001.pdf-12-NFKBIE
Genes (25): P2RY8, PRDM1, PAX5, NOTCH1, PIK3CA, PIM2, PALB2, PIK3R1, PHF6, PLCG2, PIK3CD, NOTCH2, NT5C2, PIGA, PDS5B, NPM1, NOTCH3, PIM1, PLCG1, NOTCH4, PPM1D, PDGFRA, NRAS, PDGFRB, POT1

Column: MOL2-19-1836-s001.pdf-12-PRF1
Genes (26): RELN, RBBP6, PRKCB, SETD1B, PRPS1, SETBP1, RAD21, RRAGC, RHOA, PSMB5, PTPN1, SAMHD1, RB1, SF1, SETD2, RUNX1, RPL10, RASA2, PTPN11, PRKD2, SETDB1, SBDS, PRKDC, PRPF8, PTPRD, PTEN

Column: MOL2-19-1836-s001.pdf-12-SF3B1
Genes (25): SRP72, STAT5B, SMO, SUFU, TAL1, TET1, SMC1A, STAG2, SGK1, SYK, TBL1XR1, SP140, SMARCA4, STAT3, SUZ12, TCF3, TERT, SH2D1A, SMC3, SRSF2, SOCS1, TET2, STAT6, SH2B3, SPEN

Column: MOL2-19-1836-s001.pdf-12-TMEM30A
Genes (22): ZRSR2, U2AF1, XBP1, XPO1, ZAP70, TP53, ZMYM3, ZFP36L1, TNFRSF14, TOX, ZNF292, WT1, UBE2A, NSD2, TNFAIP3, TPMT, ZBTB7A, VHL, VAV1, USP7, TRAF3, UBR5

Column: MOL2-19-1836-s001.pdf-13-Gene_Mutated
Genes (40): MUC16, PTPN11, DNMT3A, IDH1, BOLA2, FLT3, PHF6, NPM1, PARP14, NEB, SMC3, SPEN, MAP2, DST, LRFN3, IDH2, ADGRG4, PCLO, CEBPA, PKD1L2, BSN, RAD21, NRAS, TP53, PKHD1, RUNX1, PLCE1, FCGBP, RNF213, TET2, KRAS, COL12A1, ASXL1, LRP1B, TTN, KIT, CHD4, WT1, U2AF1, SMC1A

Column: MOL2-19-1836-s001.pdf-14-Gene_Mutated
Genes (25): SYNE1, BPIFC, GATA2, GABBR1, EP300, ATF7IP, APOB, ZNF253, KIF15, LRP2, DAAM2, USP9X, CHL1, RALGPS2, ITGA1, SF3B1, NF1, ST18, DNAH11, PLSCR1, BRWD1, HPS3, GDI2, MYCBP2, SLC16A7

Column: MOL2-19-1836-s001.pdf-15-UAMOCS1-Sepcific
Genes (32): PEAR1, MLLT3, MYCT1, ABO, HBB, BEND4, NPDC1, CD109, HOPX, SETBP1, H1-0, HEMGN, ADAMTS10, CD34, MN1, PROM1, ZNF521, PAWR, CHRDL1, DNTT, SPRY1, SCRN1, CALN1, PXDN, SDK2, NPR3, SHANK3, F2RL1, SPON1, APP, C1orf21, BAALC

Column: MOL2-19-1836-s001.pdf-15-UAMOCS2-Sepcific
Genes (31): MAFB, PLBD1, RNASE6, CPM, MPEG1, NFAM1, SCPEP1, HNMT, CES1, MS4A6A, CSTA, RBM47, S100A12, CDA, VCAN, TLR8, KLF4, LILRB4, ANXA5, SIGLEC9, S100A8, CYBB, CD163, S100A9, IL1RN, CD14, SIRPB1, LYZ, CD1D, FBP1, HK3

Column: MOL2-19-1836-s001.pdf-15-UAMOCS3-Sepcific
Genes (32): LPAR4, LTK, MEST, PDLIM1, CPA3, WT1, MACC1, POU4F1, SUCNR1, CYTL1, GATA2, MPO, CLEC11A, GGT5, GTSF1, LPO, DLC1, MDFI, HPGDS, S100B, C1QTNF4, DPY19L2, IGLL1, AMN, QPRT, ZNF804A, ST18, MYCN, ACSM1, NTNG2, ZBED2, CD96

Column: MOL2-19-1836-s001.pdf-16-DCHS1
Genes (17): INPP4B, GPR173, TMIGD2, EHD2, CD200, CDC42BPA, GBP4, STARD9, CRHBP, IFITM3, ITGA9, FAM171B, SPARC, CALCRL, PLSCR4, ABLIM1, LRP6

Column: MOL2-19-1836-s001.pdf-16-SERPINB2
Genes (17): ARHGEF10L, SLC22A15, MS4A14, CCL23, FGL2, SIGLEC7, LDLRAD3, CD300C, FCER1G, TLR4, BASP1, DEFB1, SERPINA1, LGALS2, SCIMP, CX3CR1, MS4A7

Column: MOL2-19-1836-s001.pdf-16-CRNDE
Genes (16): DEPTOR, EVA1B, KCNQ5, STON2, MICALL2, RTN4R, ACSM3, MGST1, CPXM1, PTGDR2, IRX1, ITPKA, EPX, SOX4, CCL1, DEPDC7
